Paper: PMC10883945
Source: Rummagene, which extracts columns of genes from supplementary tables. Genes are given as human symbols even where the study used another organism, and not in the table's order.

Column: 41467_2024_45518_MOESM9_ESM.xlsx-Supplementary_Data_6-Unnamed_1
Genes (85): BCO1, MYH7, TRPM8, AGMO, SMOC2, ZNF536, RANBP3L, ASIC2, LRAT, HIF3A, FAM181B, BCL2A1, CXCL13, FCAR, SLC28A1, IL1RAPL2, DES, OSM, PLA2G4E, ADRA1D, UMOD, IL40, UGT2B7, GATA4, IL1B, ZNF732, RFX4, HBB, SLC26A9, PCSK1, CCL24, FCGR3B, PDC, RERGL, GPR149, TREM1, PIK3C2G, ACP7, SRRM4, TYRP1, CCL3L3, HCAR2, HCAR3, SCGB3A1, ACOD1, FPR2, PRH2, ZNF676, CLDN18, KANK4, HTR2C, AQP9, CCL7, DRD2, CXCR1, LRRC4C, UNC80, LRTM1, TRAPPC3L, EPHA5, HBA1, DSG1, G0S2, TDRD12, HNF4A, XIRP2, SLC30A8, PROK2, ONECUT1, SYT12, C6orf58, FFAR2, LPO, BCAN, GREB1L, NTS, CALB1, ADAM7, CXCL8, TMEM132D, KCNH7, TNN, HMSD, SLC22A10, RTN4RL2
